Paper: PMC12130804
Source: Rummagene, which extracts columns of genes from supplementary tables. Genes are given as human symbols even where the study used another organism, and not in the table's order.

Column: ccr-24-0254_supplementary_data_1_suppds1.pdf-10-Gene
Genes (10): MET, NRAS, MAP2K1, PIK3CA, CDKN2A, PTEN, KRAS, HRAS, BRAF, CDK4

Column: ccr-24-0254_supplementary_data_1_suppds1.pdf-11-Gene
Genes (8): PTEN, CDKN2B, HGF, BRAF, TERT, CDKN2A, KEL, CDK6
